Paper: PMC12767417
Gene lists read by software from the paper's tables and supplementary files (Rummagene). Names were converted to human gene symbols, whatever the organism studied; row order is not kept.

Column: SCI-2025-4412511.nxml-Table_2-Factor
Genes (28): LOXL2 YWHAZ COL4A5 YWHAG PKM EPRS1 PPP2R1A ECHS1 LAMB2 FN1 EMILIN1 SFRP2 LAMC1 HSP90AA1 LAMB1 ACAT1 AIMP1 SERPINF2 COL6A1 GNAS PRDX5 LAMA5 LAMC2 ITGB1 SDCBP PTPRK PGK1 FASN
